Source: Rummagene, which extracts columns of genes from supplementary tables. Genes are given as human symbols even where the study used another organism, and not in the table's order.

Genes (6): CD44, PROM1, CD34, ALDH1A1, CD24, VCAM1
Column: fgene-13-998220.nxml--Surface_marker

Paper: PMC9685611
